Source: Rummagene, which extracts columns of genes from supplementary tables. Genes are given as human symbols even where the study used another organism, and not in the table's order.

Genes (12): CREBBP, EGR1, ESR1, FN1, HDAC2, MAPK14, SMAD3, SMAD4, SMAD7, SP1, SP3, TP73
Column: JCMM-23-8328-s005.docx-0-Predicted_genes
Caption: genes are included in the regulatory network of TGFB1 inhibition, as shown in Appendix **S5**  Click here for additional data file

Paper: PMC6850916
